Paper: PMC9481602
Source: Rummagene, which extracts columns of genes from supplementary tables. Genes are given as human symbols even where the study used another organism, and not in the table's order.

Column: 41467_2022_33087_MOESM4_ESM.xlsx-5_Fig_5_b_Sup_Fig_6a-Unnamed_3
Genes (277): EEF1B2 USP5 DCAF1 BABAM2 PSMC2 DAP3 PGRMC1 PSMD6 HNRNPH3 HECTD3 ERLIN2 ATP2A2 TRIM32 PKM CAD PSMD3 TCAF1 UBE2D2 S100A7 TUBB GPS1 DIABLO PSMB6 CUL4B COPS6 RPN2 KGD4 ZNRD2 DLST PSMF1 PSMC1 OTUD5 UFD1 LRRC59 USP14 SMC1A POLR2A CS MAGED1 PSMD14 FLII UCHL1 PRMT9 UBAC1 HAGH ILF3 ACOT9 ZYG11B ADRM1 HNRNPA2B1 NCS1 ZZEF1 CUL4A LONP1 PHB2 UBL4A MCCC1 VDAC1 HERC2 BRAP STX12 PSMD12 RMND5A PCCB RNF220 COPS2 ECI2 PSMA6 HERC4 OGDH UBE2O NEURL4 XIAP TUBB2B UQCRC2 UBR2 PSMD8 MCRIP1 PSMD2 GET3 EEF1D FBXO45 ANAPC5 YPEL5 FBXO7 POLR2B CALCOCO2 HADHA SPRYD3 SRSF1 PSMD11 STX5 ZFTRAF1 TFRC UBE3A UCHL5 WDR26 SSBP1 BIRC6 MYCBP2 USP3 ABRAXAS2 ARMC8 KLHDC3 RAD18 RIOK3 HDAC6 RNF115 UBQLN4 UBE3C DBT USP13 TMEM33 UBA6 ATXN2L PSMA4 TIMM8A BABAM1 ARL6IP5 FEM1C TIMM13 SCAMP1 TUBA1C DESI1 SIAH1 NIPSNAP1 SYNCRIP TRIP12 TRAF6 NDUFS3 MAEA RANBP9 USP7 COPS4 HADHB PMPCA PSMC3 DDT SPART VCP COP1 VAMP3 PMPCB NUCLEOLIN MKLN1 TOM1L2 MAGED2 RAD23B KCMF1 PSMB7 SRSF9 RLIM TUBA1B ACACA AMBRA1 GRPEL1 USP24 VDAC2 ESYT1 UBE2A TIMM8B SNCA PSMA5 UBE2Q1 NACA FEM1B PCCA KTN1 GAN PSMD13 APPBP2 UBE2K BIRC2 PRDX1 HTRA2 LTN1 PSMA1 RANBP10 RNF25 ABHD10 ECH1 TIFA PSMC5 PSMD10 OTUB1 ATG9A TUBB4B RPN1 HNRNPA3 RPS27A RAD23A TUBB4A SCAMP3 GCN1 SCFD1 RNF31 GID4 SOD1 BAG2 UBA1 LSM12 TRAF2 ATP5F1C DAGLB USP15 CANX UCHL3 WDR6 NUFIP2 SLC25A5 LRPPRC FABP5 UBR5 PSMA3 PSMC6 HMGB1 PSMA2 USP9X PSMC4 PSMB3 TUBB8 UBR4 POLD1 RCN2 PJA2 SQSTM1 PSMB1 GID8 PSMD1 FAF2 CUL1 TRAFD1 PSMD4 RNF123 NPLOC4 PSMB4 DNAJC13 ZER1 GET4 XPNPEP3 UBR3 HECTD1 CUL3 UIMC1 RPL22 ZMYND19 PHB1 RAE1 FAU RNF126 HLTF WRNIP1 PSMD7 CUL2 NSF HERC1 UBE2E1 PSMB2 HUWE1 HERC3 TUBB6 IGF2R EPS15 BRCC3 RANBP2 IQGAP3 PRKAR1A HIP1 UBR1 DNAJB2 PSMA7 NSDHL PSMB5 CCAR2 ACSL3 IRS4 TELO2
